Gene lists read by software from the paper's tables and supplementary files (Rummagene). Names were converted to human gene symbols, whatever the organism studied; row order is not kept.

Genes (5): C6, C4A, CYRIB, C5, CD1A
Column: 12883_2016_Article_661.nxml--Motor_level; 12883_2016_Article_661.nxml--Sensory_level; 12883_2016_Article_661.nxml--Neurologic_level
Caption: There were **1**  Injury level and severity of SCI among the study patientsC4C5T6L1L2C6

Paper: PMC4989481
